Paper: PMC6984796 (part 2 of 16)
Source: Rummagene, which extracts columns of genes from supplementary tables. Genes are given as human symbols even where the study used another organism, and not in the table's order.

Column: Supplementary_Data2.xlsx-Nx_scr_MDA-MB468-Homo_sapiens_hg19__Gene; Supplementary_Data2.xlsx-Nx_scr_MDA-MB468-Gene_Cards; Supplementary_Data2.xlsx-Nx_scr_MDA-MB468-gene_name_Homo_sapiens_hg19__Gene
Caption: expressed between siMB and MB+ control cells under equivalent oxygen conditions (Tables I and **SI**)
Genes (1704): AAGAB, AARS1, AASDH, AATF, ABCA7, ABCC10, ABCC3, ABCF1, ABCF2, ABHD11, ABTB2, ACACB, ACADVL, ACAT1, ACAT2, ACBD3, ACCS, ACD, ACER3, ACIN1, ACOX1, ACP6, ACSF2, ACSF3, ACSS2, ACTG1, ACTN1, ACTN4, ACTR1B, ACTR5, ADAM15, ADAR, ADCK2, ADCY3, ADGRF1, ADGRF4, ADGRG1, ADGRG6, ADPGK, ADPRS, ADRB2, ADSS2, AFG2B, AFTPH, AGA, AGAP1, AGRN, AHCTF1, AHNAK, AHNAK2, AIFM1, AIP, AK4, AKAP10, AKAP8L, AKR1B10, AKR1C1, AKR1C2, AKR7A2, ALCAM, ALDH16A1, ALDH1B1, ALDH3B2, ALDH5A1, ALDH7A1, ALDH9A1, ALG5, ALG6, ALKBH3, ALMS1, ALPG, ALPP, AMH, AMOTL2, AMZ2, ANKRD11, ANKRD12, ANKRD16, ANKRD17, ANKRD27, ANKRD52, ANKS1A, ANO1, ANO10, ANO9, ANP32B, ANP32E, ANPEP, ANXA7, AP1B1, AP1G1, AP2A2, AP2S1, AP3B1, AP3D1, AP5M1, APBB3, APIP, APMAP, APOBEC3B, APOL1, APOL2, APOL3, ARAP1, ARCN1, ARF1, ARFGAP2, ARFGAP3, ARGLU1, ARHGAP25, ARHGAP27, ARHGAP29, ARHGAP40, ARHGAP45, ARHGEF10L, ARHGEF11, ARHGEF16, ARHGEF3, ARHGEF37, ARRDC2, ARSA, ART3, ARTN, ARVCF, ASAP2, ASCC2, ASCC3, ASNS, ASNSD1, ASPM, ASPSCR1, ASXL1, ASXL2, ATAD3A, ATAD3B, ATF4, ATF7IP, ATG16L1, ATG2A, ATG4B, ATIC, ATL2, ATP11A, ATP13A5, ATP1B3, ATP2C2, ATP5F1C, ATP5MG, ATP5MK, ATP5PF, ATP5PO, ATP6V0A4, ATP6V1B1, ATRAID, ATXN3, AURKA, AVL9, AVPI1, B3GALNT1, B3GNT3, BACE1, BAG1, BAZ2A, BBS2, BBS4, BCAM, BCAP29, BCAR1, BCL3, BCOR, BCR, BFSP1, BICDL2, BLTP3A, BLTP3B, BLVRA, BMP4, BMS1, BRAT1, BRCA1, BRD9, BRWD1, BSG, BTF3, BUB1B, BZW1, C11orf24, C11orf68, C17orf58, C19orf53, C1orf116, C1orf174, C20orf96, C22orf23, C2CD2L, C2CD3, C2orf76, C5orf46, C6orf132, C6orf15, CABLES2, CACTIN, CALML5, CALR, CAMTA2, CAP1, CAPG, CAPN10, CAPN13, CAPN2, CAPN8, CAPRIN1, CAPZA2, CAPZB, CARMIL1, CASP4, CASP7, CBX3, CBX8, CCDC137, CCDC28A, CCDC34, CCDC50, CCDC6, CCDC69, CCDC71, CCDC82, CCDC88B, CCDC9, CCDC90B, CCDC91, CCHCR1, CCNA2, CCNB1IP1, CCND3, CCNO, CCT5, CCT6A, CCT7, CCT8, CCZ1, CCZ1B, CD109, CD276, CD320, CD44, CD82, CDAN1, CDC27, CDC42BPA, CDC42EP1, CDC6, CDCA2, CDH24, CDK11B, CDT1, CEBPZ, CELSR1, CENPF, CENPI, CENPM, CENPQ, CEP120, CEP128, CEP164, CEP170B, CEP192, CEP44, CEP57L1, CEP85, CERS4, CFAP36, CHAF1A, CHCHD10, CHCHD6, CHD1, CHD1L, CHD4, CHD9, CHEK1, CHID1, CHORDC1, CHPF, CHPF2, CHRAC1, CHST12, CHST15, CHTF18, CHUK, CIAO1, CIAPIN1, CIRSR, CIZ1, CKAP2, CKAP2L, CLASRP, CLDN8, CLIP2, CLK1, CLPB, CLPTM1, CLPTM1L, CMPK1, CMSS1, CNDP2, CNKSR1, CNOT12, CNPPD1, CNST, CNTROB, COA7, COG3, COG4, COL15A1, COL18A1, COLGALT1, COMMD10, COMMD2, COMMD8, COPA, COPG1, COPG2, COPRS, COPS7A, COPS9, COQ3, COQ4, COQ6, COX10, COX4I1, COX5A, CPNE1, CPOX, CPPED1, CPSF6, CPVL, CRELD1, CRISP3, CRTC3, CRYBG2, CSAG1, CSF1, CSF2RA, CSRNP1, CTC1, CTNNA1, CTNND1, CTSB, CTSC, CTSH, CTSS, CTTN, CTU2, CUX1, CWC22, CXCL16, CYB561, CYB5R2, CYBA, CYBRD1, CYP20A1, CYP39A1, CYP4B1, CYTH2, D2HGDH, DAG1, DALRD3, DAPK1, DAPL1, DAZAP1, DBN1, DBT, DCAF1, DCAF13, DCAF15, DCDC2, DCLRE1B, DCP2, DCTN1, DCTN4, DDOST, DDX1, DDX11, DDX18, DDX20, DDX21, DDX27, DDX31, DDX51, DDX52, DDX54, DEK, DELE1, DGUOK, DHCR7, DHPS, DHRSX, DHTKD1, DHX15, DHX30, DHX32, DHX38, DIDO1, DIS3, DLAT, DLGAP5, DMAC1, DMAC2, DMAC2L, DMKN, DNAAF5, DNAH5, DNAI4, DNAJA3, DNAJB11, DNAJC10, DNAJC13, DNAJC15, DNMBP, DNMT1, DNPEP, DNTTIP2, DOP1B, DOT1L, DPCD, DPP3, DPP7, DPY19L1, DPYD, DR1, DSCC1, DSP, DST, DSTN, DTL, DTX2, DUS3L, DUSP11, DUSP5, DVL1, DYNC2I2, DYNC2LI1, E2F2, E4F1, EARS2, ECH1, ECHDC1, ECI2, ECM1, EDEM2, EDRF1, EEF1B2, EEF1D, EFNB3, EGFL7, EHBP1L1, EIF2B5, EIF2D, EIF3I, EIF3J, EIF5B, ELAPOR1, ELF1, ELF2, ELK1, ELMO3, ELP1, ELP2, ELP4, EMG1, EML4, ENOX2, ENTPD6, EP400, EPAS1, EPB41L4A, EPCAM, EPHA1, EPHB6, EPHX1, EPN3, EPRS1, EPS15, EPS8, ERBB2, ERCC5, ERP27, ESF1, ESPL1, ETAA1, EVPL, EWSR1, EXD3, EXO1, EXO5, EXOC3, EXOSC9, EXPH5, EXT2, F2RL1, F3, FAABTP, FAAH, FAAP100, FAM120AOS, FAM13B, FAM193A, FAM193B, FAM220A, FANCA, FANCE, FANCG, FANCI, FARSB, FASN, FAT1, FBLN1, FBP1, FBXL5, FBXO2, FBXO44, FBXO5, FBXW9, FCHO2, FDPS, FEZ2, FHIP1B, FIRRM, FJX1, FKBP15, FKBP8, FLNA, FLNB, FN1, FNBP1, FOCAD, FRRS1, FTSJ3, FUT3, FXYD5, G6PD, GAK, GALNT14, GALNT6, GART, GAS2L1, GATD3, GBA2, GBE1, GBP1, GBP2, GCN1, GEMIN4, GEMIN5, GFM2, GFUS, GGA2, GGCX, GGT5, GGT6, GIGYF2, GLB1, GLE1, GLMP, GLO1, GM2A, GMNN, GNL3, GOLGA1, GOLGA2, GOLGA4, GOLGA5, GOLGA8A, GOLGB1, GOLM1, GOLM2, GON4L, GORAB, GOT2, GPATCH1, GPATCH4, GPC1, GPD2, GPN2, GPR108, GPRC5C, GPRIN1, GPRIN2, GPX4, GRB14, GRB7, GRHL1, GRIP1, GRIPAP1, GRSF1, GSN, GSPT1, GSR, GTF2IRD1, GTF3C5, GTPBP3, GTPBP8, GTSE1, GUCY1A1, GUSB, H1-10, H2AZ1, HACD1, HADH, HADHA, HADHB, HAPSTR1, HAUS8, HBP1, HDAC1, HDAC2, HDDC2, HDGF, HDHD3, HDLBP, HEATR1, HECTD1, HECTD3, HEMK2, HEXB, HIBCH, HIP1R, HIRIP3, HJURP, HLA-A, HLA-B, HLA-C, HLA-E, HLA-F, HLA-G, HMCES, HMGA1, HMGB1, HMGB3, HMGCS1, HMGN1, HMGXB3, HMMR, HNRNPAB, HNRNPC, HNRNPM, HOMER2, HOOK1, HOOK2, HPF1, HPS4, HPSE, HR, HROB, HS1BP3, HSP90AA1, HSPA1A, HSPA1B, HSPA4, HSPBP1, HSPD1, HTATSF1, HTT, IBTK, ICE1, ICE2, ICMT, ID3, IDH1, IDH3G, IER3, IER5, IFI35, IFIH1, IFITM2, IFNAR1, IFNGR2, IFT88, IGF2R, IGSF3, IKBIP, IL10RB, IL15RA, IL17RB, IL17RC, IL17RE, IL6ST, IMP4, IMPACT, INCENP, INF2, INPPL1, INTS11, IQCB1, IQCE, IQGAP3, IRAK1, IRAK4, IREB2, IRF2BP1, IRF3, IRX3, IRX5, ITGA6, ITGB1BP1, ITGB4, ITGB5, ITM2C, ITPR3, ITPRID2, JDP2, JPH2, KARS1, KATNB1, KCTD20, KDF1, KDM3A, KDM3B, KDM4A, KDM5A, KHDC1, KIAA0586, KIAA0753, KIAA1549, KIF18A, KIF20B, KIF22, KIF23, KIF3C, KLK10, KLK5, KLK6, KMT5B, KPNA1, KRI1, KRR1, KRT13, KRT15, KRT19, KRT34, KRT5, KRT7, KTN1, KYNU, LAD1, LAMA4, LAMA5, LAMB1, LAMC1, LANCL2, LARP1, LBR, LDAF1, LDAH, LDLRAP1, LETMD1, LGALS3, LGALS8, LGMN, LHPP, LIMCH1, LIPA, LLGL1, LLGL2, LMF2, LMNA, LNX2, LOXL2, LRP3, LRP8, LSM14A, LSR, LSS, LTBP1, LUZP1, LYAR, LYPD3, LYPLAL1, LYRM4, LZTR1, LZTS2, MAB21L4, MACF1, MAEA, MAGEF1, MAGIX, MAML1, MAN1B1, MAN2A2, MAN2B1, MAP1S, MAP3K4, MAP3K5, MAP3K6, MAP4K3, MAP7, MAP7D3, MAPK8IP3, MARK2, MARK3, MAST2, MATN2, MCEE, MCM4, MCM8, MCPH1, MDH2, ME1, MEAF6, MEAK7, MECR, MEGF6, MELK, MEN1, METTL25B, METTL3, METTL4, METTL8, MFGE8, MFHAS1, MFN1, MFSD1, MFSD6, MGAT1, MGMT, MGST3, MIB2, MICALL2, MICB, MIIP, MIMS2, MINDY1, MINK1, MIPEP, MIX23, MKI67, MKNK1, MLF1, MLPH, MMAB, MMADHC, MMP15, MMS19, MMS22L, MMUT, MOCOS, MOGS, MOK, MORC4, MORF4L2, MPC2, MPHOSPH10, MPHOSPH6, MPLKIP, MPPE1, MPST, MPV17L2, MRI1, MRM3, MRNIP, MROH1, MRPL13, MRPL18, MRPL37, MRPL39, MRPL46, MRPL47, MRPL9, MRPS27, MRPS30, MRPS35, MRPS5, MRS2, MRTFA, MSH3, MSRB2, MST1R, MT-ATP6, MT-CYB, MT-ND2, MT-ND3, MT-ND4, MT-ND5, MTARC1, MTF2, MTHFD1, MTRF1L, MTRR, MUC1, MUS81, MVD, MVK, MYBBP1A, MYBL2, MYEOV, MYG1, MYL12B, MYO10, MYO18A, MYO19, MYO1C, MYO1E, MYO5B, MYO9B, MYORG, MYPN, NAA25, NAA38, NADSYN1, NANS, NARF, NARS2, NAT10, NAXE, NBPF1, NBPF10, NBPF12, NBPF14, NBPF15, NBPF3, NBPF9, NCAPD2, NCAPD3, NCEH1, NCOA4, NCOA7, NCOR2, NDC80, NDUFA6, NDUFS4, NDUFV3, NEDD4, NEIL3, NELFE, NFIC, NFKBIL1, NFU1, NHERF2, NHSL3, NIF3L1, NINJ1, NIPSNAP3A, NISCH, NIT1, NLRC5, NLRP2, NLRX1, NME3, NOC2L, NOL10, NOL11, NOL8, NOLC1, NOM1, NOP56, NOTCH2, NOTCH3, NPC1, NPDC1, NPHP4, NPIPB15, NPRL3, NQO1, NQO2, NR1H2, NRDC, NSFL1C, NSL1, NSMAF, NSMCE1, NT5C3B, NT5DC2, NT5E, NTAQ1, NTN4, NUCB2, NUCKS1, NUCLEOLIN, NUDCD1, NUDCD3, NUP133, NUP153, NUP205, NUP210, NUP54, NUP62CL, NUP85, NUP88, NUPR2, NUSAP1, NVL, OAF, OBP2B, OBSL1, OCEL1, ODF2, OGDH, OGFOD3, OLFM4, OPTN, ORAI1, OSBPL2, OSER1, OSGIN1, OSMR, OVGP1, OXA1L, OXNAD1, P2RY2, PABPC1L, PABPC4, PACS1, PACS2, PACSIN3, PAK4, PANK4, PARK7, PARL, PARP10, PARP3, PASK, PATJ, PATL1, PAWR, PCDH1, PCGF2, PCM1, PCMT1, PCNT, PCNX3, PCNX4, PCSK6, PCSK9, PDCD11, PDCD4, PDE4DIP, PDHX, PDIA3, PDIA6, PDLIM5, PDLIM7, PELP1, PEPD, PER3, PERP, PEX16, PEX2, PEX5, PGAP6, PGBD1, PGLYRP4, PGM2L1, PGM3, PHF1, PHF19, PHPT1, PHRF1, PI4KA, PIEZO1, PIGK, PIGP, PIGT, PIH1D1, PIK3R3, PIM3, PIMREG, PIN4, PKD1, PKD1L2, PKN3, PLA2G4C, PLAAT2, PLAAT4, PLAUR, PLCG1, PLD2, PLEC, PLEKHA4, PLEKHA6, PLEKHA7, PLEKHG2, PLEKHG4, PLEKHG6, PLEKHM1, PLEKHM2, PLIN3, PLK2, PLK4, PLOD1, PLPP2, PLS3, PLXDC2, PLXNB2, PLXNB3, PLXND1, PMEPA1, PML, PMS2, PMVK, PNN, PNPT1, POC5, POLD1, POLDIP2, POLDIP3, POLE3, POLE4, POLI, POLR1E, POLR2A, POLR2E, POLR2J, POMGNT1, POMT1, POP1, POU2F3, PPFIA1, PPFIBP2, PPHLN1, PPID, PPIE, PPIG, PPP1R14B, PPP1R15A, PPP1R26, PPP1R3F, PPP1R7, PPP4R3B, PRDX5, PRDX6, PREB, PREP, PRIM2, PRKAG2, PRKRIP1, PRMT2, PRMT2IP, PRMT3, PRNP, PRODH, PROM1, PROM2, PROSER1, PRP4K, PRPF31, PRPF8, PRPSAP2, PRR14, PRR15, PRR4, PRRC2A, PRRC2B, PRRC2C, PRRG4, PSAP, PSMA4, PSMB1, PSMB6, PSMB7, PSMD13, PSMD3, PSME2, PSMF1, PSMG2, PSPH, PTGFRN, PTK2B, PTK7, PTPN12, PTPN13, PTPN23, PTPN3, PTPRA, PTPRS, PTTG1IP, PUM3, PXDC1, PXDN, PXN, QPRT, QSER1, QSOX1, QTMAN, R3HCC1, RAB11FIP1, RAB17, RAB20, RAB23, RABEPK, RABGGTA, RABL6, RAD18, RAD23A, RALA, RALY, RAP1GAP, RARG, RARRES1, RARS1, RARS2, RASEF, RAVER1, RAVER2, RBIS, RBM15, RBM19, RBM23, RBM3, RBX1, RECQL5, REEP5, REV1, REV3L, REXO1, RFWD3, RGL3, RHOD, RHOT2, RHPN2, RIF1, RILPL1, RIN3, RIOX2, RIPK2, RMI1, RNF130, RNF149, RNF181, RNF216, RNF217, RNF40, RNH1, RNPEP, RPAP1, RPF1, RPF2, RPH3AL, RPL10, RPL10A, RPL12, RPL13, RPL14, RPL19, RPL22, RPL38, RPL4, RPL6, RPLP2, RPN2, RPP14, RPP40, RPRD2, RPS21, RPS24, RPS3, RPS6KA1, RPS7, RPS8, RRBP1, RREB1, RRM1, RRM2, RRP1, RRP15, RRP1B, RRP36, RSF1, RTL8A, RTL8C, RTN3, RUVBL2, RWDD4, RYK, S100A7, S100A7A, SAA1, SAC3D1, SACK1H, SACM1L, SAMD1, SAMM50, SBNO2, SCFD1, SCNN1A, SCOC, SCRN2, SCYL1, SCYL3, SDC1, SDC4, SDCBP2, SDF4, SDHAF4, SDR39U1, SEC14L1, SEC16A, SEC23A, SEC63, SEH1L, SELENON, SELENOO, SEMA3F, SENP2, SEPTIN7, SEPTIN9, SERINC3, SERPINA1, SERPINB5, SERPINB8, SERTAD1, SET, SETD9, SETX, SEZ6L2, SF1, SF3B1, SF3B3, SFI1, SFPQ, SFSWAP, SGCE, SGO2, SH2B2, SH2D4A, SH3BP4, SH3D19, SH3GLB2, SH3RF2, SHCBP1, SHISA4, SHLD2, SHROOM3, SIGIRR, SIPA1L2, SIRAL2, SIRT6, SKA1, SKA3, SKAP2, SKIC2, SKIC3, SLC15A3, SLC16A1, SLC16A2, SLC25A1, SLC25A21, SLC25A23, SLC25A26, SLC25A43, SLC25A45, SLC25A5, SLC26A6, SLC29A3, SLC2A4RG, SLC30A9, SLC37A1, SLC37A4, SLC38A10, SLC38A7, SLC39A11, SLC39A13, SLC39A6, SLC39A7, SLC3A2, SLC41A3, SLC44A1, SLC44A2, SLC45A4, SLC4A11, SLC5A6, SLC75A1, SLCO3A1, SLF1, SLFN11, SLFN13, SLU7, SLX9, SMAD3, SMAP1, SMARCA2, SMC6, SMIM29, SMPD1, SMPD2, SMTN, SMUG1, SMYD2, SMYD3, SNAP47, SNX19, SOD2, SON, SORBS3, SORL1, SOWAHC, SP140L, SPAG1, SPAG7, SPATA20, SPATA2L, SPC24, SPCS1, SPDL1, SPEN, SPICE1, SPOUT1, SPRTN, SPTBN2, SQSTM1, SRD5A1, SREBF1, SRGAP2, SRM, SRP14, SRPRA, SRPRB, SRSF4, SSB, SSR1, ST13, ST14, ST3GAL4, ST6GAL1, STAP2, STARD3, STAU1, STAU2, STIL, STIM1, STK11IP, STK32C, STN1, STOX1, STRA6, STRN4, STT3A, STX10, STXBP2, SUGP2, SUMF2, SUN1, SUPT20H, SURF2, SUSD2, SWI5, SYMPK, SYNCRIP, SYNE4, SYT8, SYTL4, TACC2, TACSTD2, TADA2A, TAF1B, TAF1C, TAF2, TAF8, TARBP1, TASOR2, TBC1D1, TBC1D13, TBC1D16, TBC1D17, TBC1D2, TBC1D25, TBC1D30, TBC1D7, TBCC, TBCD, TBCE, TC2N, TCEA2, TCF19, TCHH, TCIRG1, TDP1, TDP2, TDRD7, TELO2, TEP1, TF, TFAM, TFRC, THAP3, THAP4, THAP7, THBS1, THG1L, THNSL2, THOC3, THOC5, TICAM1, TIMELESS, TIMM21, TIMM23, TIPIN, TJP1, TJP2, TJP3, TLN1, TLR5, TMA16, TMCO1, TMCO4, TMEM106B, TMEM120A, TMEM132A, TMEM134, TMEM175, TMEM177, TMEM18, TMEM185A, TMEM185B, TMEM216, TMEM39B, TMEM44, TMEM79, TMEM81, TMEM8B, TMPO, TMPRSS2, TMPRSS3, TMPRSS4, TMTC4, TMX4, TNC, TNFAIP2, TNFRSF10A, TNRC18, TNS1, TOLLIP, TOP1MT, TOPBP1, TOR1AIP1, TOR2A, TP53, TP53BP1, TP53RK, TPM1, TRAF3, TRAFD1, TRAPPC10, TRAPPC12, TRAPPC8, TRIM24, TRIM25, TRIM33, TRIM65, TRIP11, TRIP4, TRIP6, TRMO, TRMT10C, TRMT6, TRMU, TRPV6, TSEN15, TSEN54, TSKU, TSLIG2, TSLIG3A, TSSC4, TST, TTC27, TTC3, TTC32, TTC38, TTC5, TTC9, TTLL4, TTYH3, TUBA1A, TUBB, TUBGCP6, TULP3, TVP23B, TXNDC17, TXNL1, TXNRD2, TYSND1, U2SURP, UAP1, UBAC1, UBAP1, UBAP2, UBC, UBE2D3, UBE2J1, UBE2Q1, UBE2Q2, UBE4B, UBL4A, UBP1, UBR2, UBR4, UBXN11, UCK1, UCP2, UGGT2, UIMC1, ULK4, UMPS, UNC13D, UPF3A, UPK3B, UQCR10, UQCRB, URB1, USE1, USP10, USP24, USP25, USP36, USP40, USP9Y, USPL1, UTP25, VAPA, VBP1, VCP, VEGFA, VEGFB, VEZT, VGLL4, VMA21, VOPP1, VPS11, VPS33B, VPS37C, VPS41, VRK3, WAPL, WASHC2A, WASHC2C, WASHC4, WDHD1, WDR13, WDR18, WDR3, WDR36, WDR4, WDR41, WDR46, WDR55, WDR62, WDR76, WDR90, WDSUB1, WFS1, WNK1, WRAP53, XRCC1, XRCC5, XRCC6, XXYLT1, YBX1, YBX3, YIF1B, YIPF5, YTHDC2, ZBED11, ZBED4, ZC3H11A, ZC3H4, ZC3H7A, ZC3HAV1, ZDHHC12, ZDHHC13, ZFAND4, ZFR, ZFYVE16, ZFYVE19, ZFYVE27, ZGPAT, ZMAT2, ZMIZ2, ZNF133, ZNF135, ZNF143, ZNF155, ZNF185, ZNF195, ZNF227, ZNF232, ZNF239, ZNF24, ZNF263, ZNF274, ZNF30, ZNF318, ZNF404, ZNF415, ZNF598, ZNF628, ZNF692, ZNF76, ZNF83, ZNF875, ZNRD2, ZP3, ZSCAN31, ZWINT, ZYX, ZZEF1

Column: Supplementary_Data2.xlsx-Nx_scr_MDA-MB468-ENSEMBL
Caption: expressed between siMB and MB+ control cells under equivalent oxygen conditions (Tables I and **SI**)
Genes (1680): AAGAB, AARS1, AASDH, ABCA7, ABCC10, ABCC3, ABCF1, ABCF2, ABHD11, ABTB2, ACACB, ACADVL, ACAT1, ACAT2, ACBD3, ACCS, ACD, ACER3, ACIN1, ACOX1, ACP6, ACSF2, ACSF3, ACSS2, ACTG1, ACTN1, ACTN4, ACTR1B, ACTR5, ADAM15, ADAR, ADCK2, ADCY3, ADGRF1, ADGRF4, ADGRG1, ADGRG6, ADPGK, ADPRS, ADRB2, ADSS2, AFG2B, AFTPH, AGA, AGAP1, AGRN, AHCTF1, AHNAK, AHNAK2, AIFM1, AIP, AK4, AKAP10, AKAP8L, AKR1B10, AKR1C1, AKR1C2, AKR7A2, ALCAM, ALDH16A1, ALDH1B1, ALDH3B2, ALDH5A1, ALDH7A1, ALDH9A1, ALG5, ALG6, ALKBH3, ALMS1, ALPG, ALPP, AMH, AMOTL2, AMZ2, ANKRD11, ANKRD12, ANKRD16, ANKRD17, ANKRD27, ANKRD52, ANKS1A, ANO1, ANO10, ANO9, ANP32B, ANP32E, ANPEP, ANXA7, AP1B1, AP1G1, AP2A2, AP2S1, AP3B1, AP3D1, AP5M1, APBB3, APIP, APMAP, APOBEC3B, APOL1, APOL2, APOL3, ARAP1, ARCN1, ARF1, ARFGAP2, ARFGAP3, ARGLU1, ARHGAP25, ARHGAP27, ARHGAP29, ARHGAP40, ARHGAP45, ARHGEF10L, ARHGEF11, ARHGEF16, ARHGEF3, ARHGEF37, ARRDC2, ARSA, ART3, ARTN, ARVCF, ASAP2, ASCC2, ASCC3, ASNS, ASNSD1, ASPM, ASPSCR1, ASXL1, ASXL2, ATAD3A, ATAD3B, ATF4, ATF7IP, ATG16L1, ATG2A, ATG4B, ATIC, ATL2, ATP11A, ATP13A5, ATP1B3, ATP2C2, ATP5F1C, ATP5MG, ATP5MK, ATP5PF, ATP5PO, ATP6V0A4, ATP6V1B1, ATRAID, ATXN3, AURKA, AVL9, AVPI1, B3GALNT1, B3GNT3, BACE1, BAG1, BAZ2A, BBS2, BBS4, BCAM, BCAP29, BCAR1, BCL3, BCOR, BCR, BFSP1, BICDL2, BLTP3A, BLTP3B, BLVRA, BMP4, BMS1, BRAT1, BRCA1, BRD9, BRWD1, BSG, BTF3, BUB1B, BZW1, C11orf24, C11orf68, C17orf58, C19orf53, C1orf116, C1orf174, C20orf96, C22orf23, C2CD2L, C2CD3, C2orf76, C5orf46, C6orf132, C6orf15, CABLES2, CACTIN, CALML5, CALR, CAMTA2, CAP1, CAPG, CAPN10, CAPN13, CAPN2, CAPN8, CAPRIN1, CAPZA2, CAPZB, CARMIL1, CASP4, CASP7, CBX3, CBX8, CCDC137, CCDC28A, CCDC34, CCDC50, CCDC6, CCDC69, CCDC71, CCDC82, CCDC88B, CCDC9, CCDC90B, CCDC91, CCHCR1, CCNA2, CCNB1IP1, CCND3, CCNO, CCT5, CCT6A, CCT7, CCT8, CCZ1, CCZ1B, CD109, CD276, CD320, CD44, CD82, CDAN1, CDC27, CDC42BPA, CDC42EP1, CDC6, CDCA2, CDH24, CDK11B, CDT1, CEBPZ, CELSR1, CENPF, CENPI, CENPM, CENPQ, CEP120, CEP128, CEP131, CEP164, CEP170B, CEP192, CEP44, CEP57L1, CEP85, CERS4, CFAP36, CHAF1A, CHCHD10, CHCHD6, CHD1, CHD1L, CHD4, CHD9, CHEK1, CHID1, CHORDC1, CHPF, CHPF2, CHRAC1, CHST12, CHST15, CHTF18, CHUK, CIAO1, CIAPIN1, CIRSR, CIZ1, CKAP2, CKAP2L, CLASRP, CLDN8, CLIP2, CLK1, CLPB, CLPTM1, CLPTM1L, CMPK1, CMSS1, CNDP2, CNKSR1, CNOT12, CNPPD1, CNST, CNTROB, COA7, COG3, COG4, COL15A1, COL18A1, COLGALT1, COMMD10, COMMD2, COMMD8, COPA, COPG1, COPG2, COPRS, COPS7A, COPS9, COQ3, COQ4, COQ6, COX10, COX4I1, COX5A, CPNE1, CPOX, CPPED1, CPSF6, CPVL, CRELD1, CRISP3, CRTC3, CRYBG1, CRYBG2, CSAG1, CSF1, CSF2RA, CSRNP1, CTC1, CTNNA1, CTNND1, CTSB, CTSC, CTSH, CTSS, CTTN, CTU2, CUX1, CWC22, CXCL16, CYB561, CYB5R2, CYBA, CYBRD1, CYP20A1, CYP39A1, CYP4B1, CYTH2, D2HGDH, DAG1, DALRD3, DAPK1, DAPL1, DAZAP1, DBN1, DBT, DCAF1, DCAF13, DCAF15, DCDC2, DCLRE1B, DCP2, DCTN1, DCTN4, DDOST, DDX1, DDX11, DDX18, DDX20, DDX21, DDX27, DDX31, DDX51, DDX54, DEK, DELE1, DGUOK, DHCR7, DHPS, DHRSX, DHTKD1, DHX15, DHX30, DHX32, DHX38, DIDO1, DIS3, DLAT, DLGAP5, DMAC1, DMAC2, DMAC2L, DMKN, DNAAF5, DNAH5, DNAI4, DNAJA3, DNAJB11, DNAJC10, DNAJC13, DNAJC15, DNMBP, DNMT1, DNPEP, DNTTIP2, DOP1B, DOT1L, DPCD, DPP3, DPP7, DPY19L1, DPYD, DR1, DSCC1, DSP, DST, DSTN, DTL, DTX2, DUS3L, DUSP11, DUSP5, DVL1, DYNC2I2, DYNC2LI1, E2F2, E4F1, EARS2, ECH1, ECHDC1, ECI2, ECM1, EDEM2, EDRF1, EEF1B2, EEF1D, EFNB3, EGFL7, EHBP1L1, EIF2B5, EIF2D, EIF3I, EIF3J, EIF5B, ELAPOR1, ELF1, ELF2, ELK1, ELMO3, ELP1, ELP2, ELP4, EMG1, EML4, ENOX2, ENTPD6, EP400, EPAS1, EPB41L4A, EPCAM, EPHA1, EPHB6, EPHX1, EPN3, EPRS1, EPS15, EPS8, ERBB2, ERCC5, ERP27, ESF1, ESPL1, ETAA1, EVPL, EWSR1, EXD3, EXO1, EXO5, EXOC3, EXOSC9, EXPH5, EXT2, F2RL1, F3, FAABTP, FAAH, FAAP100, FAM120AOS, FAM13B, FAM193A, FAM193B, FAM220A, FANCA, FANCE, FANCG, FANCI, FARSB, FASN, FAT1, FBLN1, FBP1, FBXL5, FBXO2, FBXO44, FBXO5, FBXW9, FCHO2, FDPS, FEZ2, FHIP1B, FIRRM, FJX1, FKBP15, FKBP8, FLNA, FLNB, FN1, FNBP1, FOCAD, FRRS1, FTSJ3, FUT3, FXYD5, G6PD, GAK, GALNT14, GALNT6, GART, GAS2L1, GATD3, GBA2, GBE1, GBP1, GBP2, GCN1, GEMIN4, GEMIN5, GFM2, GFUS, GGA2, GGCX, GGT5, GGT6, GIGYF2, GLB1, GLE1, GLMP, GLO1, GM2A, GMNN, GNL3, GOLGA1, GOLGA2, GOLGA4, GOLGA5, GOLGA8A, GOLGB1, GOLM1, GOLM2, GON4L, GORAB, GOT2, GPATCH1, GPATCH4, GPC1, GPD2, GPN2, GPR108, GPRC5C, GPRIN1, GPRIN2, GPX4, GRB14, GRB7, GRHL1, GRIP1, GRIPAP1, GRSF1, GSN, GSPT1, GSR, GTF2IRD1, GTF3C5, GTPBP3, GTPBP8, GTSE1, GUCY1A1, GUSB, H1-10, H2AZ1, HACD1, HADH, HADHA, HADHB, HAPSTR1, HAUS8, HBP1, HDAC1, HDAC2, HDDC2, HDGF, HDHD3, HDLBP, HEATR1, HECTD1, HECTD3, HEMK2, HEXB, HIBCH, HIP1R, HIRIP3, HJURP, HLA-A, HLA-B, HLA-C, HLA-E, HLA-F, HLA-G, HMCES, HMGA1, HMGB1, HMGB3, HMGCS1, HMGN1, HMGXB3, HMMR, HNRNPAB, HNRNPC, HNRNPM, HOMER2, HOOK1, HOOK2, HPF1, HPS4, HPSE, HR, HROB, HS1BP3, HSP90AA1, HSPA1A, HSPA1B, HSPA4, HSPBP1, HSPD1, HTATSF1, HTT, IBTK, ICE1, ICE2, ICMT, ID3, IDH1, IDH3G, IER3, IER5, IFI35, IFIH1, IFITM2, IFNAR1, IFNGR2, IFT88, IGF2R, IGSF3, IKBIP, IL10RB, IL15RA, IL17RB, IL17RC, IL17RE, IL6ST, IMP4, IMPACT, INCENP, INF2, INPPL1, INTS11, IQCB1, IQCE, IQGAP3, IRAK1, IRAK4, IREB2, IRF2BP1, IRF3, IRX3, IRX5, ITGA6, ITGB1BP1, ITGB4, ITGB5, ITM2C, ITPR3, ITPRID2, JDP2, JPH2, KARS1, KATNB1, KCTD20, KDF1, KDM3A, KDM3B, KDM4A, KDM5A, KHDC1, KIAA0586, KIAA0753, KIAA1549, KIF18A, KIF20B, KIF22, KIF23, KIF3C, KLK10, KLK5, KLK6, KMT5B, KPNA1, KRI1, KRR1, KRT13, KRT15, KRT19, KRT34, KRT5, KRT7, KTN1, KYNU, LAD1, LAMA4, LAMA5, LAMB1, LAMC1, LANCL2, LARP1, LBR, LDAF1, LDAH, LDLRAP1, LETMD1, LGALS3, LGALS8, LGMN, LHPP, LIMCH1, LIPA, LLGL1, LLGL2, LMF2, LMNA, LNX2, LOXL2, LRP3, LRP8, LSM14A, LSR, LSS, LTBP1, LUZP1, LYAR, LYPD3, LYPLAL1, LYRM4, LZTR1, LZTS2, MAB21L4, MACF1, MAEA, MAGEF1, MAML1, MAN1B1, MAN2A2, MAN2B1, MAP1S, MAP3K4, MAP3K5, MAP3K6, MAP4K3, MAP7, MAP7D3, MAPK8IP3, MARK2, MARK3, MAST2, MATN2, MCEE, MCM4, MCM8, MCPH1, MDH2, ME1, MEAF6, MEAK7, MECR, MEGF6, MELK, MEN1, METTL25B, METTL3, METTL4, METTL8, MFGE8, MFHAS1, MFN1, MFSD1, MFSD6, MGAT1, MGMT, MGST3, MIB2, MICALL2, MICB, MIIP, MIMS2, MINDY1, MINK1, MIPEP, MISP3, MIX23, MKI67, MKNK1, MLF1, MLPH, MMAB, MMADHC, MMP15, MMS19, MMS22L, MMUT, MOCOS, MOGS, MOK, MORC4, MORF4L2, MPC2, MPHOSPH10, MPHOSPH6, MPLKIP, MPPE1, MPST, MPV17L2, MRI1, MRM3, MRNIP, MROH1, MRPL13, MRPL18, MRPL37, MRPL39, MRPL46, MRPL47, MRPL9, MRPS27, MRPS30, MRPS35, MRPS5, MRS2, MRTFA, MSH3, MSRB2, MST1R, MTARC1, MTF2, MTHFD1, MTRF1L, MTRR, MUC1, MUS81, MVD, MVK, MYBBP1A, MYBL2, MYEOV, MYG1, MYL12B, MYO10, MYO18A, MYO1C, MYO1E, MYO5B, MYO9B, MYORG, MYPN, NAA25, NAA38, NADSYN1, NANS, NARF, NARS2, NAT10, NAXE, NBPF1, NBPF3, NCAPD2, NCAPD3, NCEH1, NCOA7, NCOR2, NDC80, NDUFA6, NDUFS4, NDUFV3, NEDD4, NEIL3, NELFE, NFIC, NFKBIL1, NFU1, NHERF2, NHSL3, NIF3L1, NINJ1, NIPSNAP3A, NISCH, NIT1, NLRC5, NLRP2, NLRX1, NME3, NOC2L, NOL10, NOL11, NOL8, NOLC1, NOM1, NOP56, NOTCH2, NOTCH3, NPC1, NPDC1, NPHP4, NPIPB15, NPRL3, NQO1, NQO2, NR1H2, NRDC, NSFL1C, NSL1, NSMAF, NSMCE1, NT5C3B, NT5DC2, NT5E, NTAQ1, NTN4, NUCB2, NUCKS1, NUCLEOLIN, NUDCD1, NUDCD3, NUP133, NUP153, NUP205, NUP210, NUP54, NUP62CL, NUP85, NUP88, NUPR2, NUSAP1, NVL, OAF, OBP2B, OBSL1, OCEL1, ODF2, OGDH, OGFOD3, OLFM4, OPTN, OSBPL2, OSER1, OSGIN1, OSMR, OVGP1, OXA1L, OXNAD1, P2RY2, PABPC1L, PABPC4, PACS1, PACS2, PACSIN3, PAK4, PANK4, PARK7, PARL, PARP10, PARP3, PASK, PATJ, PATL1, PAWR, PCDH1, PCM1, PCMT1, PCNT, PCNX3, PCNX4, PCSK6, PCSK9, PDCD11, PDCD4, PDE4DIP, PDHX, PDIA3, PDIA6, PDLIM5, PDLIM7, PELP1, PEPD, PER3, PERP, PEX16, PEX2, PEX5, PGAP6, PGBD1, PGLYRP4, PGM2L1, PGM3, PHF1, PHF19, PHPT1, PHRF1, PI4KA, PIEZO1, PIGK, PIGP, PIGT, PIH1D1, PIK3R3, PIM3, PIMREG, PIN4, PKD1, PKD1L2, PKN3, PLA2G4C, PLAAT2, PLAAT4, PLAUR, PLCG1, PLD2, PLEC, PLEKHA4, PLEKHA6, PLEKHA7, PLEKHG2, PLEKHG4, PLEKHG6, PLEKHM1, PLEKHM2, PLIN3, PLK2, PLK4, PLOD1, PLPP2, PLS3, PLXDC2, PLXNB2, PLXNB3, PLXND1, PMEPA1, PML, PMS2, PMVK, PNN, PNPT1, POC5, POLD1, POLDIP2, POLDIP3, POLE3, POLE4, POLI, POLR1E, POLR2A, POLR2E, POLR2J, POMGNT1, POMT1, POP1, POU2F3, PPFIA1, PPFIBP2, PPHLN1, PPID, PPIE, PPIG, PPP1R14B, PPP1R15A, PPP1R26, PPP1R3F, PPP1R7, PRDX5, PRDX6, PREB, PREP, PRIM2, PRKAG2, PRKRIP1, PRMT2, PRMT2IP, PRMT3, PRNP, PRODH, PROM1, PROM2, PROSER1, PRP4K, PRPF31, PRPF8, PRPSAP2, PRR14, PRR15, PRR4, PRRC2A, PRRC2C, PRRG4, PSAP, PSMA4, PSMB1, PSMB6, PSMB7, PSMD13, PSMD3, PSME2, PSMF1, PSMG2, PSPH, PTGFRN, PTK2B, PTK7, PTPN12, PTPN13, PTPN23, PTPN3, PTPRA, PTPRS, PTTG1IP, PUM3, PXDC1, PXDN, PXN, QPRT, QSER1, QSOX1, QTMAN, R3HCC1, RAB11FIP1, RAB17, RAB20, RAB23, RABEPK, RABGGTA, RABL6, RAD18, RAD23A, RALA, RALY, RAP1GAP, RARG, RARRES1, RARS1, RARS2, RASEF, RAVER1, RAVER2, RBIS, RBM15, RBM19, RBM23, RBM3, RBX1, RECQL5, REEP5, REV1, REV3L, REXO1, RFWD3, RGL3, RHOD, RHOT2, RHPN2, RIF1, RILPL1, RIN3, RIOX2, RIPK2, RMI1, RNF130, RNF149, RNF181, RNF216, RNF217, RNF40, RNH1, RNPEP, RPAP1, RPF1, RPF2, RPH3AL, RPL10, RPL10A, RPL12, RPL13, RPL14, RPL19, RPL22, RPL38, RPL4, RPL6, RPLP2, RPN2, RPP14, RPP40, RPRD2, RPS21, RPS24, RPS3, RPS6KA1, RPS7, RPS8, RRBP1, RREB1, RRM1, RRM2, RRP1, RRP15, RRP1B, RRP36, RSF1, RTL8A, RTL8C, RTN3, RUVBL2, RWDD4, RYK, S100A7, S100A7A, SAA1, SAC3D1, SACK1H, SACM1L, SAMD1, SAMM50, SBNO2, SCFD1, SCNN1A, SCOC, SCRN2, SCYL1, SCYL3, SDC1, SDC4, SDCBP2, SDF4, SDHAF4, SDR39U1, SEC14L1, SEC16A, SEC23A, SEC63, SEH1L, SELENON, SELENOO, SEMA3F, SENP2, SEPTIN7, SEPTIN9, SERINC3, SERPINA1, SERPINB5, SERPINB8, SERTAD1, SET, SETD9, SETX, SEZ6L2, SF1, SF3B1, SF3B3, SFI1, SFPQ, SFSWAP, SGCE, SGO2, SH2B2, SH2D4A, SH3BP4, SH3D19, SH3GLB2, SH3RF2, SHCBP1, SHISA4, SHLD2, SHROOM3, SIGIRR, SIPA1L2, SIRAL2, SIRT6, SKA1, SKA3, SKAP2, SKIC2, SKIC3, SLC15A3, SLC16A1, SLC16A2, SLC25A1, SLC25A21, SLC25A23, SLC25A26, SLC25A43, SLC25A45, SLC25A5, SLC26A6, SLC29A3, SLC2A4RG, SLC30A9, SLC37A1, SLC37A4, SLC38A10, SLC38A7, SLC39A11, SLC39A13, SLC39A6, SLC39A7, SLC3A2, SLC41A3, SLC44A1, SLC44A2, SLC45A4, SLC4A11, SLC5A6, SLC75A1, SLCO3A1, SLF1, SLFN11, SLFN13, SLU7, SLX9, SMAD3, SMAP1, SMARCA2, SMC6, SMIM29, SMPD1, SMPD2, SMTN, SMUG1, SMYD2, SMYD3, SNAP47, SNX19, SON, SORBS3, SORL1, SOWAHC, SP140L, SPAG1, SPAG7, SPATA20, SPATA2L, SPC24, SPCS1, SPDL1, SPEN, SPICE1, SPOUT1, SPRTN, SPTBN2, SQSTM1, SRD5A1, SREBF1, SRM, SRP14, SRPRA, SRPRB, SRSF4, SSB, SSR1, ST13, ST14, ST3GAL4, ST6GAL1, STAP2, STARD3, STAU1, STAU2, STIL, STIM1, STK11IP, STK32C, STN1, STOX1, STRA6, STRN4, STT3A, STX10, STXBP2, SUGP2, SUMF2, SUN1, SUPT20H, SURF2, SUSD2, SWI5, SYMPK, SYNCRIP, SYNE4, SYT8, SYTL4, TACC2, TACSTD2, TAF1B, TAF1C, TAF2, TAF8, TARBP1, TASOR2, TBC1D1, TBC1D13, TBC1D16, TBC1D17, TBC1D2, TBC1D25, TBC1D30, TBCC, TBCD, TC2N, TCEA2, TCF19, TCHH, TCIRG1, TDP1, TDP2, TDRD7, TELO2, TEP1, TF, TFAM, TFRC, THAP3, THAP4, THAP7, THBS1, THG1L, THNSL2, THOC3, THOC5, TICAM1, TIMELESS, TIMM21, TIPIN, TJP1, TJP2, TJP3, TLN1, TLR5, TMA16, TMCO1, TMCO4, TMEM106B, TMEM120A, TMEM132A, TMEM134, TMEM175, TMEM177, TMEM18, TMEM185B, TMEM216, TMEM39B, TMEM44, TMEM79, TMEM81, TMEM8B, TMPO, TMPRSS2, TMPRSS3, TMPRSS4, TMTC4, TMX4, TNC, TNFAIP2, TNFRSF10A, TNRC18, TNS1, TOLLIP, TOP1MT, TOPBP1, TOR1AIP1, TOR2A, TP53, TP53BP1, TP53RK, TPM1, TRAF3, TRAFD1, TRAPPC10, TRAPPC12, TRAPPC8, TRIM24, TRIM25, TRIM33, TRIM65, TRIP11, TRIP4, TRIP6, TRMO, TRMT10C, TRMT6, TRMU, TRPV6, TSEN15, TSEN54, TSKU, TSLIG2, TSLIG3A, TSSC4, TST, TTC27, TTC3, TTC32, TTC38, TTC5, TTC9, TTLL4, TTYH3, TUBA1A, TUBB, TUBGCP6, TULP3, TVP23B, TXNDC17, TXNL1, TXNRD2, TYSND1, U2SURP, UAP1, UBAC1, UBAP1, UBAP2, UBC, UBE2D3, UBE2J1, UBE2Q1, UBE2Q2, UBE4B, UBL4A, UBP1, UBR2, UBR4, UBXN11, UCK1, UCP2, UGGT2, UIMC1, ULK4, UMPS, UNC13D, UPF3A, UPK3B, UQCR10, UQCRB, URB1, USE1, USP10, USP24, USP25, USP36, USP40, USP9Y, USPL1, UTP25, VAPA, VBP1, VCP, VEGFA, VEGFB, VEZT, VGLL4, VMA21, VOPP1, VPS11, VPS33B, VPS37C, VPS41, VRK3, WAPL, WASHC2A, WASHC2C, WASHC4, WDHD1, WDR13, WDR18, WDR3, WDR36, WDR4, WDR41, WDR46, WDR55, WDR62, WDR76, WDR90, WDSUB1, WFS1, WNK1, WRAP53, XRCC1, XRCC5, XRCC6, XXYLT1, YBX1, YBX3, YIF1B, YIPF5, YTHDC2, ZBED11, ZBED4, ZC3H11A, ZC3H4, ZC3H7A, ZC3HAV1, ZDHHC12, ZDHHC13, ZFAND4, ZFR, ZFYVE16, ZFYVE19, ZFYVE27, ZGPAT, ZMAT2, ZMIZ2, ZNF133, ZNF135, ZNF143, ZNF155, ZNF185, ZNF195, ZNF227, ZNF232, ZNF239, ZNF24, ZNF263, ZNF274, ZNF30, ZNF318, ZNF404, ZNF415, ZNF598, ZNF628, ZNF692, ZNF76, ZNF83, ZNF875, ZNRD2, ZP3, ZSCAN31, ZWINT, ZYX, ZZEF1
